Paper: PMC11574514
Gene lists read by software from the paper's tables and supplementary files (Rummagene). Names were converted to human gene symbols, whatever the organism studied; row order is not kept.

Column: jitc-12-11-s002.xlsx-Table_3-Unnamed_2; jitc-12-11-s002.xlsx-Table_4-Unnamed_1
Genes (11): CD2, CD226, HAVCR2, ITGA1, ITGAE, KLRC1, KLRC2, KLRK1, NCAM1, NCR3, TIGIT
